Paper: PMC10239103
Gene lists read by software from the paper's tables and supplementary files (Rummagene). Names were converted to human gene symbols, whatever the organism studied; row order is not kept.

Column: 13643_2023_2249_MOESM5_ESM.docx-0-
Caption: librarian. The search strategies for the above databases can be found in Additional file **5**  Additional file 5. Search strategies for library databases
Genes (14): RPS23, RPS16, RPS15, RPS26, RPS5, RPS13, RPS25, RPS20, RPS21, RPS18, PSMD1, RPS19, RPS24, RPS17
